Source: Rummagene, which extracts columns of genes from supplementary tables. Genes are given as human symbols even where the study used another organism, and not in the table's order.

Genes (8): FOXP1 GNPTAB FOXP2 NAGPA CMIP GNPTG ATP2C2 CNTNAP2
Column: main.nxml--Gene
Caption: language disorders, as well as particular genes that have been identified, is provided in **Table 1**  Summary of Loci Implicated in Speech and Language DisordersFOXP1FOXP2CNTNAP2GNPTABGNPTGNAGPAATP2C2CMIP

Paper: PMC2977079
